Source: Rummagene, which extracts columns of genes from supplementary tables. Genes are given as human symbols even where the study used another organism, and not in the table's order.

Genes (11): BBS9 C12orf57 C2 C3 C4A C5 C6 C7 C9 PLAC8 SUPT20H
Column: 41467_2023_36887_MOESM6_ESM.xlsx-Fig_2f-Fig_2f_Screening_and_characterization_of_hyper_A_C-BEmax
Caption: and DNA sequences used in this research can be both found in Supplementary Data 1–**3**  Supplementary Data 3

Genes (6): C12orf57 C3 C4A C9 PLAC8 SEMA4D
Column: 41467_2023_36887_MOESM6_ESM.xlsx-Supplementary_Fig_3b-Supplementary_Fig_3b_Screening_of_hyper_A_C-BEmax
Caption: and DNA sequences used in this research can be both found in Supplementary Data 1–**3**  Supplementary Data 3

Genes (6): C3 C4A C5 C9 SEMA4D TWF1
Column: 41467_2023_36887_MOESM6_ESM.xlsx-Supplementary_Fig_10b-Supplementary_Fig_10b_Cas9-independent_off-target_assessment_in_the_R-loop_assay
Caption: and DNA sequences used in this research can be both found in Supplementary Data 1–**3**  Supplementary Data 3

Paper: PMC9984408
